Source: Rummagene, which extracts columns of genes from supplementary tables. Genes are given as human symbols even where the study used another organism, and not in the table's order.

Genes (69): ALK APC AR ATR AXIN2 BAP1 BARD1 BLM BMPR1A BRCA1 BRIP1 C11orf65 CASP8 CDH1 CHEK2 CTNNA1 CTNNB1 DICER1 EPCAM ERBB2 ERBB3 ESR1 FANCC FGFR1 FGFR2 FH FLCN HRAS KIT LZTR1 MAP2K1 MDM2 MEN1 MET MLH1 MRE11 MSH2 MSH3 MSH6 MUTYH NBN NF1 NF2 NFE2L2 NKX2-1 PALB2 PDGFRA PMS2 POLD1 POLE PTCH1 PTEN RAD50 RAD51C RAD51D RB1 RET RUNX1 SDHA SDHB SMAD4 SMARCA4 SRC STK11 TGFB1 TSC1 TSC2 TUG1 VHL
Column: 12672_2025_3823_MOESM7_ESM.csv--lung_cancer

Genes (77): ABCA1 ABCB1 ACE AKT2 ALB APOA1 APOA2 APOA5 APOB APOC2 APOC3 APOE APP ATP2B1 ATP2B4 AURKA B2M CBS CETP CFTR CP CREBBP CRP CXCL8 CXCR4 DNMT3A F10 F12 F2 F3 F5 F8 F9 FLT3 FN1 GPX3 HDAC4 IDH1 IDH2 IFNG IGF1 IGF1R IL1B IL6 INS JAK2 LCAT LDLR LEP LIPC LPA LPL MTHFR NFKBIA NPPB NR3C1 PCSK9 PIK3CG PIK3R1 PLA2G7 PLTP PRDM1 RXRA SCARB1 SERPINC1 SERPINE1 SLC6A4 SMPD1 SOD1 TET2 TF TGFBR2 TNF TRAF2 TTR VEGFA VWF
Column: 12672_2025_3823_MOESM7_ESM.csv--Plasma_liposome

Genes (18): AKT1 ATM BRAF BRCA2 CCND1 CDK4 CDKN1B CDKN2A EGFR FGFR3 KRAS MYC NOTCH1 NRAS PIK3CA STAT3 TERT TP53
Column: 12672_2025_3823_MOESM7_ESM.csv--lung_cancer_Plasma_liposome; 12672_2025_3823_MOESM8_ESM.xlsx-Sheet1-meanImp

Genes (16): AKT1 BRAF BRCA2 CCND1 CDK4 CDKN1B CDKN2A FGFR3 KRAS MYC NOTCH1 NRAS PIK3CA STAT3 TERT TP53
Column: 12672_2025_3823_MOESM9_ESM.xlsx-Sheet1-Gain

Genes (13): AKT1 BRAF BRCA2 CDK4 CDKN1B CDKN2A KRAS MYC NOTCH1 NRAS STAT3 TERT TP53
Column: 12672_2025_3823_MOESM10_ESM.xlsx-Sheet1-Gene

Paper: PMC12618756
